Paper: PMC12663667
Source: Rummagene, which extracts columns of genes from supplementary tables. Genes are given as human symbols even where the study used another organism, and not in the table's order.

Column: main.nxml-Table_1-Hydrogel_types
Genes (5): SP2, DSG3, SP4, SP3, SP1

Column: main.nxml-Table_2-Gene_name
Genes (6): NRROS, IL6, GAPDH, SPP1, BGLAP, RUNX2
